Paper: PMC8898985 (part 8 of 12)
Source: Rummagene, which extracts columns of genes from supplementary tables. Genes are given as human symbols even where the study used another organism, and not in the table's order.

Column: NIHMS1734801-supplement-1734801_Supp_table.xlsx-5C-GABA
Caption: at WiCell confirmed normal karyotype of all donor lines. Donor meta-data are included in **Supplementary Table 1A**
Genes (1066): ABCA3 ABCC5 ABLIM3 ABR ACSL4 ACSL6 ACTL6B ACVR1B ACVR2A ACVR2B ADAM23 ADAMTS3 ADAP1 ADARB2 ADCY1 ADGRB1 ADGRD1 ADGRL1 ADGRL3 AFF2 AFF3 AGAP1 AGTPBP1 AHDC1 AHNAK2 AJAP1 AKAP6 AKAP9 AKR1C1 AKR1C2 AMER2 AMER3 ANK1 ANK2 ANK3 ANKAR ANKIB1 ANKRD12 ANKRD18A ANKRD36 ANKRD36B ANKRD44 ANKS1B ANO5 ANO8 AP1S2 AP1S3 AP3B2 APBA1 APBA2 APC APC2 APLP1 ARFGEF1 ARFGEF3 ARHGAP23 ARHGAP24 ARHGAP35 ARHGEF12 ARID4A ARK2C ARL4C ARL8A ARMH4 ARNT2 ARPP21 ASIC2 ASNS ASXL3 ATCAY ATL1 ATP1A3 ATP1B1 ATP2B1 ATP2B2 ATP8A1 ATP9A ATRX AUTS2 B3GALT2 B3GAT1 B4GALNT4 BACE1 BACH2 BASP1 BCL11A BCL11B BCL2L15 BDNF BDP1 BEND4 BEX2 BIVM BIVM-ERCC5 BLCAP BLID BLTP3B BOD1L1 BRD1 BRF1 BRSK2 BRWD1 BSN BZW2 C11orf87 C17orf67 C1orf35 C2CD5 C3orf62 CA1 CABP4 CACNA1A CACNA1C CACNA1E CACNA1G CACNA1I CACNB3 CACNB4 CACNG2 CACNG4 CACNG8 CADM1 CADM2 CADM3 CADPS CALB2 CALN1 CAMK2B CAMK2N1 CAMK2N2 CAMSAP2 CAMTA1 CAPRIN2 CASK CASKIN1 CASZ1 CATSPERG CATSPERT CBLN2 CBLN4 CBX4 CCDC112 CCDC141 CCDC144A CCDC17 CCDC184 CCDC186 CCDC85A CCDC88A CCPG1 CCSER1 CD2 CD24 CDC42EP3 CDH13 CDH22 CDH4 CDH8 CDK5R1 CDKL2 CDKN2D CDON CDRT4 CELF1 CELF2 CELF3 CELF4 CELF5 CELF6 CELSR3 CEMIP CEND1 CEP126 CEP85L CERS6 CERT1 CGN CHD3 CHD5 CHGA CHIC1 CHL1 CHN1 CHRM5 CHRNA4 CHST1 CHST11 CHSY3 CITED2 CLCN4 CLIP1 CLVS1 CLVS2 CMIP CNOT6L CNR1 CNTN1 CNTN4 CNTN5 CNTNAP2 CNTNAP4 COL11A1 COL6A6 COL8A1 COMTD1 CPEB2 CPEB3 CPEB4 CPNE5 CREBRF CREG2 CRIM1 CRMP1 CSAD CSGALNACT1 CSMD1 CSMD2 CSMD3 CSNK1G2 CSPG5 CSRNP3 CTNNA2 CTNND2 CXADR CXCL5 CYFIP2 CYLD CYP4X1 CYRIA CYTH1 DAAM1 DACT1 DACT3 DCC DCLK1 DCLK2 DCLK3 DCX DGKE DHX33 DICER1 DIP2B DIRAS2 DLG2 DLG3 DMTN DNAJB14 DNAJC12 DNAJC16 DNAJC6 DND1 DNER DNM1 DNM3 DOCK3 DOCK4 DOK3 DOK4 DOK6 DOP1A DOP1B DPF1 DPP6 DPYSL3 DSCAM DSCAML1 DUSP26 DUSP4 DYRK2 EBF1 EBF2 EBF3 EEA1 EEF1A2 EFHC2 EFNA5 EHD4 EID2B ELAVL2 ELAVL3 ELAVL4 EN2 ENC1 ENOX1 ENTREP2 EPB41 EPB41L1 EPHA3 EPHB1 ERAP2 ERC2 ESRRG ETS2 F11R FADS3 FAM114A2 FAM117B FAM169A FAM171B FAM184A FAM216A FAM217B FAM219A FAM43B FAM81A FAT2 FAXC FBLL1 FBXL16 FBXO48 FGF12 FGF14 FGF9 FHOD3 FKBP15 FMNL2 FNBP1 FNBP1L FNDC5 FNDC9 FOXD4L5 FOXN3 FRMD3 FRMD4B FRMD5 FRMPD3 FRMPD4 FRS3 FRY FSIP2 FUT9 GABBR2 GABRA1 GABRA2 GABRB2 GABRB3 GABRG1 GABRG2 GAD1 GAD2 GALNT12 GALNT15 GAP43 GATA3 GDAP1 GDAP1L1 GDPD1 GFOD1 GFRA1 GIGYF1 GK5 GLRA2 GNAL GNAO1 GNAQ GNAZ GNG2 GNPTAB GOLGA3 GOLGA7B GOLGA8A GOLGA8B GOLGA8J GPC2 GPD1L GPM6A GPR12 GPR137C GPR155 GPR158 GPR176 GPR26 GPR85 GPRASP1 GPRIN3 GRIA1 GRIA2 GRIA4 GRID1 GRID2 GRIK1 GRIK2 GRIK3 GRIN3A GRIP1 GRIP2 GRK3 GRM1 GRM3 GRM4 GRM5 GRM7 GSE1 GUCY1A1 HBB HBE1 HBG2 HCFC2 HCN3 HERC1 HIVEP3 HNF1B HNRNPCL3 HOOK1 HPCAL4 HS6ST2 HS6ST3 HSPA12A HYCC2 HYDIN ICA1L IDS IGFN1 IGSF3 IGSF9B IKZF3 IKZF4 INA INPP4A INSYN2A IRF2BPL IRGQ IRX1 IRX2 IRX3 ITGA8 JAG2 JPH1 JPH3 JPH4 KBTBD11 KBTBD6 KCNA3 KCNC1 KCNC2 KCNH8 KCNIP4 KCNK2 KCNMA1 KCNN3 KCNQ3 KCTD7 KDM2B KHDRBS2 KHDRBS3 KIAA1549 KIAA1549L KIF13A KIF1A KIF21A KIF21B KIF3A KIF3C KIF5C KIFAP3 KIFC2 KLC1 KLF7 KLHL13 KLHL14 KMT2E KRT14 KRT222 KSR2 L1CAM LAMA3 LAMA5 LAMC2 LANCL2 LARP1B LBH LGI2 LGR5 LHFPL3 LHFPL4 LHX1 LIN54 LINGO1 LMOD3 LMTK1 LONRF1 LONRF2 LPAR2 LPCAT4 LPIN1 LRATD1 LRFN5 LRP12 LRP1B LRRC2 LRRC3B LRRC49 LRRC4B LRRC7 LRRK2 LRRN3 LRRTM2 LSAMP LSM11 LUC7L LYSMD2 LYST LZTS3 MAB21L1 MACO1 MAGI2 MAGI3 MAP1B MAP2 MAP2K3 MAP3K2 MAP3K9 MAP6 MAP7D2 MAPK8IP2 MAPRE2 MAPRE3 MARCHF1 MARK1 MAST1 MAST4 MBLAC2 MCF2 MCF2L MDGA1 MDGA2 MDN1 MED13L MEGF6 MEGF9 MFSD6 MGAT4C MGAT5 MIA3 MICAL3 MICU3 MLLT11 MLLT3 MMP24 MPP3 MPPED2 MSR1 MTMR6 MTSS1 MTURN MTUS1 MTUS2 MUC19 MUC2 MVB12B MYCBP2 MYO5A MYO7A MYT1 MYT1L N4BP2 NALCN NALF1 NAP1L2 NAP1L3 NAP1L5 NAPB NAV1 NAV3 NBEA NCAM1 NCAN NCDN NCOA7 NCR3LG1 NCS1 NDRG4 NDST3 NEB NECTIN1 NEDD4L NEGR1 NELL1 NETO1 NFASC NFIX NGEF NINL NIPA1 NKAIN2 NLGN1 NLGN4X NLK NLN NMNAT2 NNAT NOL4 NOL4L NOVA1 NOX4 NPAS3 NPDC1 NPFF NPNT NPTXR NREP NRP2 NRSN1 NRXN1 NRXN2 NRXN3 NSG1 NSG2 NT5DC3 NTM NTNG1 NTRK3 NUAK1 NUTM2A NXPH1 NXPH2 OCRL OGDHL OLFM1 OLFM3 OPCML OPN5 OPRM1 OPTN OSBPL6 OTP OTUD4 PABPC1L2A PACS1 PAK3 PAK5 PAPPA PAQR8 PAX5 PBX3 PCDH1 PCDH11X PCDH17 PCDH19 PCDH7 PCDH8 PCDH9 PCDHA7 PCDHB4 PCGF3 PCLO PCOLCE2 PCP4 PDE11A PDE1A PDE1B PDE4C PDE4D PDE4DIP PDE7A PDIK1L PDP1 PDXP PDZD4 PDZD7 PDZRN4 PEG3 PEX1 PEX5L PFKP PGAP1 PGM2L1 PHACTR3 PIANP PIAS2 PIEZO2 PIK3CD PILRB PIP4K2B PITPNC1 PKIA PLCB4 PLCXD3 PLEKHA1 PLEKHA6 PLPPR1 PLPPR4 PLXNA1 PLXNA3 PLXNA4 PLXNC1 PNCK PNMA2 PNMA8B PNOC POU2F1 POU2F2 POU3F2 PPARGC1A PPARGC1B PPFIA2 PPFIA4 PPFIBP1 PPP1R9A PPP2R2B PPP2R2C PPP2R3A PPP3CB PPP3R1 PRAMEF1 PRDM2 PRDM8 PREPL PRICKLE2 PRKAA2 PRKAB2 PRKACB PRKAR1B PRKAR2B PRKCA PRKCB PRKCZ PRLR PRNP PRRT2 PRRT4 PRSS12 PRSS53 PSD PSD2 PTBP3 PTEN PTPN5 PTPRK PTPRO PTPRT PXK R3HDM1 RAB11FIP4 RAB22A RAB3A RAB3B RAB9B RABGAP1L RAI1 RALGDS RALGPS1 RALYL RAP1GAP2 RAPGEF5 RAPGEF6 RAPH1 RASA4 RASAL2 RASGEF1B RB1CC1 RBFOX1 RBFOX2 RBFOX3 RBM26 RBM33 RBMS3 RCOR2 REEP1 RELN RETREG1 RETREG2 REV3L RFK RFX7 RGS17 RGS6 RGS7BP RHOT2 RICTOR RIMBP2 RIMS1 RIMS2 RIMS3 RIPOR2 RNF112 RNF146 RNF157 ROBO1 ROBO2 RORA RTN1 RTN4 RUFY2 RUFY3 RUNDC1 RUNDC3A RUNDC3B RUNX1T1 RUSC1 RUSC2 RYR2 SALL4 SAMD11 SAMD14 SAMD5 SAMD8 SARDH SBF2 SBK1 SCAI SCD5 SCIN SCN1A SCN2A SCN3A SCN3B SCN8A SCN9A SDC3 SEC31B SECISBP2L SEMA3A SEMA3C SEMA3E SEMA6D SERINC1 SERINC5 SERPINI1 SEZ6L SEZ6L2 SGK2 SH3BP5 SH3KBP1 SH3PXD2A SHANK2 SHANK3 SHC4 SHISAL1 SHOX2 SHROOM2 SHTN1 SIK3 SIN3A SIX3 SLC12A5 SLC16A14 SLC16A9 SLC17A6 SLC1A2 SLC22A15 SLC22A4 SLC24A2 SLC24A3 SLC25A12 SLC25A22 SLC32A1 SLC37A1 SLC38A1 SLC39A12 SLC4A1 SLC4A3 SLC4A8 SLC5A3 SLC6A1 SLC6A15 SLC6A17 SLC7A14 SLC8A1 SLC8A2 SLC9A6 SLC9A7 SLC9D1 SLCO3A1 SLITRK1 SLITRK4 SLITRK5 SMARCC2 SMIM17 SMPD3 SMURF1 SNAP25 SNAP91 SNTG1 SNX1 SOBP SOCS7 SORBS1 SORCS3 SOX11 SOX14 SP4 SPAG17 SPAST SPATA13 SPEG SPINT2 SPOCK1 SPOCK2 SPOCK3 SRCIN1 SRGAP1 SRGAP3 SRRM3 SRRM4 SRSF12 SSBP3 SSH2 SST SSTR2 ST3GAL5 ST6GAL2 ST8SIA2 ST8SIA3 ST8SIA4 STEAP2 STIM2 STK32B STMN2 STMN4 STOX2 STRIP1 STXBP1 STXBP5 SUGP2 SULT4A1 SV2A SV2B SV2C SVOP SYBU SYCP2L SYN2 SYN3 SYNGR3 SYNJ1 SYNPR SYP SYT1 SYT13 SYT4 SYT6 SYTL2 TAC1 TAFA2 TAFA5 TAL1 TANC2 TAOK3 TARBP1 TATDN2 TBC1D24 TBC1D2B TBC1D3 TBC1D32 TBC1D9 TCEAL2 TCEAL5 TCERG1 TCERG1L TENM1 TENM2 TERF2IP TES THEM4 THRA THSD7A TLCD3B TLL1 TLN2 TMEFF2 TMEM121B TMEM132B TMEM151A TMEM163 TMEM169 TMEM178B TMEM185B TMEM196 TMEM229B TMEM255A TMEM35A TMEM59L TMEM74B TMOD2 TNFSF13B TNK2 TNKS TNRC6A TNRC6C TOX2 TOX3 TPD52L1 TRHDE TRIM2 TRIM46 TRIM58 TRIM67 TRIM9 TSC2 TSHZ2 TSPAN7 TSPOAP1 TSPYL4 TTC14 TTC3 TTC9 TTC9B TTLL7 TTN TUBB2B TUBB3 TULP4 TUT4 TVP23C UBASH3B UBE2Q2 UBE2QL1 UBE2Z UBN2 UBQLN2 UBXN2B UCHL1 UGCG UNC13A UNC79 USP49 VASH2 VAV2 VAV3 VCAN VGF VHL VPS53 VSNL1 VSTM2A VWA5A VWCE WASF1 WDR97 WNK3 WNT7A XK XKR4 XKR6 XPA XPR1 YPEL2 YWHAG ZBTB38 ZBTB43 ZC3H8 ZCCHC12 ZFHX2 ZFHX3 ZFHX4 ZFPM2 ZGLP1 ZMAT1 ZMIZ1 ZMYND8 ZNF248 ZNF264 ZNF28 ZNF318 ZNF32 ZNF354A ZNF385D ZNF462 ZNF471 ZNF697 ZNF77 ZNF793 ZNF816 ZNRF1 ZYG11B

Column: NIHMS1734801-supplement-1734801_Supp_table.xlsx-5C-MGL
Caption: at WiCell confirmed normal karyotype of all donor lines. Donor meta-data are included in **Supplementary Table 1A**
Genes (566): A2M ABCG1 ABI3 ACSF2 ACSL5 ACY3 ADAM28 ADAP2 ADAT2 ADCK2 ADCY7 ADORA3 ADPGK AFF1 AGR2 ALOX5 ALOX5AP ANKRD44 ANO1 ANOS1 ANXA11 ANXA4 ANXA5 AP1B1 APBB1IP APOBEC3C APOBEC3D APOBR APOC1 APOC2 APOE ARHGAP25 ARHGAP26 ARHGAP4 ARHGAP45 ARHGDIB ARHGEF6 ARPC1B ARRB2 ARRDC2 ASAH1 ATF3 ATP8B4 AXL B2M B3GNT5 B4GALT1 BAG3 BCAP29 BCL2A1 BCL3 BDNF BHLHE41 BIN1 BIN2 BIRC3 BLNK BLVRB BMP2K BRI3 BTK C12orf75 C17orf67 C1QA C1QB C1QC C1orf54 C3 C3AR1 CAPG CAPZB CARD11 CARD9 CASP1 CASP4 CASP9 CCDC17 CCDC175 CCL2 CCL3 CCL4 CCR1 CCRL2 CD14 CD163 CD274 CD36 CD37 CD4 CD44 CD48 CD53 CD5L CD68 CD69 CD74 CD83 CD84 CD86 CDH17 CDK7 CDKN1A CEBPA CEBPD CHCHD1 CLEC7A CMKLR1 CNPY3 COLGALT1 CORO1B CPED1 CPVL CREG1 CREM CRYBB1 CSF1 CSF1R CSF3R CSRNP1 CTDSP1 CTSB CTSC CTSD CTSH CTSL CTSS CX3CR1 CXCL2 CXCL8 CYBA CYBB CYFIP1 CYTH4 CYTIP DAB2 DENND3 DENND4A DEPTOR DERL3 DHRS3 DHRS9 DNAJA4 DNAJB1 DNAJB4 DOCK1 DOCK4 DOCK8 DOK2 DPF3 DPP7 DRAM1 DRAM2 DUSP1 DUSP2 EDEM1 EFHD2 EGR1 EGR2 EGR3 ELF1 ELL2 ELOVL1 ENTPD1 ERF ERMAP ETS2 EVI2A EVI2B EXOSC5 FAABTP FABP3 FAR2 FCER1G FCGR1A FCGR2A FCGR3A FCGRT FERMT3 FGD2 FGL1 FGL2 FHL3 FKBP15 FKBP4 FKBP5 FLI1 FOLR2 FOSB FOXN3 FOXO3 FPR1 FTL FYB1 GAB3 GADD45B GAL3ST4 GAS6 GATM GIMAP4 GIMAP5 GLIPR1 GLRX GM2A GMFG GNB4 GNG7 GNGT2 GPNMB GPR137B GPR183 GPR34 GPR65 GPRIN3 GPX1 GRN GSN GYPC HAUS4 HAVCR2 HBA1 HBA2 HBG1 HBG2 HCLS1 HCST HERPUD1 HHEX HMOX1 HPGDS HPSE HRH1 HS3ST1 HSD17B14 HSPA6 HSPB1 HSPD1 HSPH1 HTRA1 ICA1 ICAM1 IER2 IER5 IFI16 IFNGR1 IGF1 IGFBP3 IGSF6 IKBKE IKZF1 IL13RA1 IL16 IL17RA IL18 IL1B IL1R1 IL27RA IL4R IL6R IL6ST IL7R INPP5D INPPL1 INTS6L IPCEF1 IRAK2 IRF1 IRF8 ITGAV ITGB2 ITM2B ITPR2 ITPRIPL2 ITSN2 JAK3 JUNB KBTBD8 KCNE3 KCNK13 KCNK3 KCNK6 KCTD12 KIAA1755 KIF14 KLF2 KLF3 KRT14 KRT17 KRT5 LAIR1 LAPTM5 LAT2 LCP1 LGMN LHFPL2 LILRA2 LILRB4 LIMS1 LIPA LITAF LPAR5 LPAR6 LPCAT2 LPL LRRC8C LRRK2 LTA LTBR LY86 LY96 LYN LYST MAF MAFB MAFF MALT1 MANBA MAP2K3 MAP3K5 MAP3K8 MARCHF1 MBP MCTP1 MEF2C MERTK MFNG MFSD1 MFSD12 MGST2 MKNK1 MLKL MMRN1 MNDA MOB3C MPEG1 MPP1 MRC1 MS4A4A MS4A7 MYADM MYLIP MYO1F NAGA NAIP NAV3 NCF2 NCF4 NCKAP1L NEK6 NEU4 NFATC1 NFATC2 NFKBIA NFKBIZ NIBAN1 NINJ1 NKX2-2 NLRP3 NPC1 NPC2 NPL NR3C1 NR4A1 NR4A2 NRG2 NUP37 OAS1 OGFRL1 OLFML3 OLR1 OPRK1 OSTF1 OTUD1 P2RX4 P2RY12 P2RY13 P3H2 PAG1 PALD1 PAQR8 PARP14 PARP9 PARVG PCDH12 PCDHGC3 PDK4 PDPN PGGHG PIEZO1 PIK3CG PIK3IP1 PITHD1 PLA2G15 PLAU PLAUR PLCB2 PLCG2 PLD4 PLEK PLSCR1 PLVAP PLXDC2 PMAIP1 PNRC1 POLD4 POU2F2 PPFIA4 PPIF PPP1R15A PPP3R1 PPT1 PRDM1 PRKCA PROCR PTAFR PTGER4 PTGS2 PTK2B PTPN18 PTPN6 PTPRC PTPRE PYCARD PYGL RAB13 RAB32 RAB3IL1 RAP2C RASAL3 RASGEF1B RASSF3 RASSF4 RBM47 RCSD1 REL RGL1 RGS1 RGS19 RHBDF2 RHOG RILPL2 RIN2 RIPK3 RNASE6 RNASET2 RNF125 RNF213 RPS6KA4 RREB1 RUNX1 RUNX3 RYR2 SAMHD1 SAMSN1 SASH3 SAT1 SCAMP2 SCARB1 SCIN SCPEP1 SELPLG SEPTIN6 SERPINF1 SFMBT2 SGK1 SH2B3 SIGLEC1 SIGLEC14 SIRPA SKAP2 SLA SLC11A2 SLC15A3 SLC1A5 SLC25A19 SLC25A39 SLC37A2 SLC4A1 SLC4A4 SLC6A3 SLC7A11 SLC7A7 SLC9A9 SLCO2B1 SNX1 SNX18 SORL1 SOX14 SPI1 SPINT2 SPP1 SQSTM1 SRGN ST6GAL1 STAB1 STAT1 STAT5A STAT6 STING1 STK17B STOM STX11 STXBP2 SUCLG2 SYK SYNGR2 SYT6 TAGAP TAL1 TAMALIN TASL TBC1D12 TENT5A TESC TFEC TGFBR2 TIAM1 TICAM1 TLN1 TLR1 TLR4 TLR7 TM6SF1 TMBIM1 TMC8 TMEM119 TMEM144 TMEM35B TMEM63A TMT1A TNFAIP3 TNFRSF11B TNFRSF1A TNFRSF1B TNFSF9 TOR3A TOR4A TPP1 TPT1 TREM2 TRIM22 TRIM38 TRPV2 TXNIP TYMP TYROBP UBA7 UBC UCP2 ULBP1 USP36 VAMP8 VAV1 VSIG4 WASF2 WIPF1 WNT7B XAF1 YPEL2 ZC3H12A ZC3HAV1 ZFAND2A ZFP36 ZFP36L1 ZFP36L2 ZNF217 ZNF48

Column: NIHMS1734801-supplement-1734801_Supp_table.xlsx-5C-NBGABA
Caption: at WiCell confirmed normal karyotype of all donor lines. Donor meta-data are included in **Supplementary Table 1A**
Genes (676): ABLIM3 ACSL4 ACSL6 ACVR1B ADAM23 ADAMTS5 ADCK2 ADCY1 ADCY2 ADGRB1 ADGRB3 AHDC1 AJAP1 AK5 AKAP1 AKAP7 AKAP9 AKR1C1 AKR1C2 AMPH ANK1 ANK2 ANK3 ANKRD12 ANKRD13D ANKRD36B ANKRD44 ANKRD9 ANO5 ANO8 ANOS1 APLP1 APOL6 ARFGEF3 ARID4A ARK2C ARPP21 ASIC2 ASNS ASXL3 ATCAY ATP1A3 ATP1B1 ATP2B1 ATP2B2 ATP8A2 ATP9A B4GALNT4 BAALC BACH2 BASP1 BCL11B BCO2 BDNF BDP1 BEND6 BLCAP BLTP3B BNC2 BRINP1 BRINP2 BRINP3 BRSK1 BSN C11orf87 C12orf76 C1QL4 C1orf35 C22orf42 C3orf62 CA1 CABLES2 CACNA1A CACNA1B CACNA1C CACNA1E CACNA1G CACNG2 CACNG4 CACNG8 CADM1 CADM2 CALN1 CAMK2B CAMK2N1 CAMSAP2 CASZ1 CBLN2 CBLN4 CBX4 CCDC136 CCDC144A CCDC184 CCDC39 CCDC85A CCDC88A CCSER1 CD2 CD24 CDH4 CDH8 CDK5R1 CDKL2 CDKL5 CDKN2D CDRT4 CELF2 CELF3 CELF4 CELF5 CEND1 CERS6 CFAP90 CHCHD1 CHD5 CHERP CHGA CHIC1 CHL1 CHN1 CHRNA4 CHRNA7 CHST1 CLVS1 CLVS2 CMIP CMTM4 CNGB1 CNR1 CNTN4 CNTNAP2 CNTRL COMTD1 CPEB2 CPEB3 CPEB4 CREG2 CRMP1 CSAD CSGALNACT1 CSMD1 CSMD2 CSMD3 CSRNP3 CTNNA3 CTTNBP2 CXADR CYFIP2 DAAM1 DACT1 DCLK1 DCX DENND3 DGKE DICER1 DIRAS3 DLG2 DMTN DNAJC3 DNAJC6 DND1 DNER DNM3 DOCK3 DOCK4 DOK4 DOP1A DPP6 DPYSL3 DSC3 DSCAM DYNC1I1 EDIL3 EEA1 EEF1A2 EID2B ELAVL2 ELAVL3 ELAVL4 ELFN2 ELOVL4 EML5 ENC1 ENPP4 EPB41L1 EPHA5 EPHB1 ERAP2 ERC1 ERC2 EYA4 FAM131B FAM169A FAM171B FAR2 FBLL1 FBXL16 FGF13 FGF14 FGF9 FHOD3 FMN2 FNBP1 FNBP1L FNDC5 FRMD3 FRMD4A FRMD4B FRMPD4 FRY GABBR2 GABRA1 GABRB1 GABRB2 GABRB3 GABRG1 GABRG2 GAD2 GAP43 GATA3 GDPD1 GFOD1 GK5 GLRA2 GLS GNAL GNAO1 GNG2 GNPTAB GOLGA7B GOLGA8A GOLGA8B GP1BB GPM6A GPR12 GPR137C GPR155 GPR176 GPRASP1 GPSM1 GRIA1 GRIA2 GRIA4 GRID2 GRIK2 GRIN3A GRIP2 GRK3 GRM4 GRM5 GRM7 GRM8 GSE1 GUCY1A1 HCN3 HOOK1 HPCAL4 HS3ST1 HS6ST3 ICA1L IDH3A IGF1 IGFBP3 IKZF4 INA IRGQ JAG2 JAKMIP1 JAKMIP3 JPH3 JPH4 KCNA3 KCNC1 KCNC2 KCND2 KCNIP4 KCNK6 KCNMA1 KCTD7 KCTD8 KHDRBS2 KIAA1549L KIF21A KIF21B KIF3A KIF3B KIF5C KIFC2 KIRREL1 KIRREL3 KLC1 KLHL1 KLHL32 KSR2 L1CAM LGI2 LHFPL4 LINGO1 LMTK1 LONRF2 LPCAT4 LPIN1 LRFN5 LRP1B LRRC3B LRRC7 LRRC8C LRRTM3 LRRTM4 LSAMP MAB21L1 MACO1 MAP1B MAP1LC3A MAP2 MAP6 MAP7D2 MAPRE2 MAPRE3 MARCHF1 MARK1 MAST1 MCF2 MCF2L MDGA1 MDGA2 MEGF6 MEIS2 MFSD6 MICU3 MMP17 MMP24 MPP2 MPP3 MTCL3 MTSS1 MTURN MUC19 MYCBP2 MYRIP MYT1L NALCN NALF1 NAP1L2 NAP1L5 NAT1 NBEA NCAM1 NDRG4 NDST3 NECTIN1 NEGR1 NEIL1 NELL1 NFASC NFATC2 NFIL3 NKAIN2 NKX2-2 NLGN1 NLN NNAT NOL4 NPAS3 NPAS4 NPTXR NPY1R NRG2 NRN1 NRXN1 NRXN2 NRXN3 NSG1 NSG2 NTM NUAK1 OCRL OGDHL OLFM1 OLFM3 ONECUT1 ONECUT2 OPCML OPN5 OPRM1 OPTN PAK3 PAK5 PALB2 PAQR8 PAX5 PBX3 PCDH17 PCDH19 PCDH7 PCDH9 PCDHA7 PCGF3 PCLO PCSK2 PDE11A PDE4D PDE4DIP PDP1 PDPK1 PDZD4 PDZD7 PEG3 PEX5L PFKP PGAP1 PGM2L1 PHACTR3 PIANP PIGX PIK3CD PISD PITX2 PKIA PKNOX1 PLCB4 PLEKHA1 PLEKHA6 PLPPR4 PLXNA2 PLXNA4 PMFBP1 PNCK PNMA8B POLR3E POU2F2 PPARGC1A PPARGC1B PPFIA2 PPFIA4 PPP2R2C PPP3CB PRDM6 PRICKLE2 PRKACB PRKAR2B PRKCB PRLR PRRT2 PSD PSD2 PTPN18 PTPN5 PTPRK PTPRT PXK RAB11FIP4 RAB3B RAB6B RALGDS RALGPS1 RALYL RAP1GAP2 RAP2B RASA4 RASGEF1B RASSF5 RBFOX1 RBFOX2 RBFOX3 RBMS3 REEP1 REEP2 RETREG1 REV3L RFK RGS7BP RHOU RIMBP2 RIMS2 RIMS3 RIPOR2 RNF112 RNF125 RNF175 ROBO1 ROBO2 RTN1 RUFY3 RUNDC3A RUNDC3B RUNX1T1 RUNX3 RYR2 SAMD5 SBK1 SCAI SCAMP1 SCAPER SCD5 SCG2 SCN1A SCN2A SCN3A SCN3B SCN7A SCN8A SCN9A SDC3 SEMA3C SEMA3E SEMA6D SERPINI1 SERTAD4 SEZ6 SEZ6L2 SGTB SH3BP5 SH3GL3 SHANK2 SHROOM2 SIRPA SLC12A5 SLC17A6 SLC1A2 SLC24A3 SLC32A1 SLC37A1 SLC38A1 SLC4A1 SLC4A3 SLC5A7 SLC6A17 SLC7A14 SLC8A1 SLC8A2 SLC9A6 SLC9A7 SLCO3A1 SLITRK1 SLITRK4 SMIM18 SMPD3 SNAP25 SNAP91 SNCA SNX1 SNX31 SOCS7 SORCS1 SORCS3 SOX1 SOX14 SPAST SPINT2 SPOCK1 SPOCK3 SPRED3 SRCIN1 SRRM3 SRRM4 SS18L1 SSBP3 ST3GAL2 ST6GAL2 ST8SIA3 STAR STK32B STMN2 STMN4 STRIP1 STX3 STXBP1 STXBP5 SULT4A1 SV2A SV2B SV2C SVOP SYBU SYN2 SYN3 SYNGR3 SYNPR SYP SYT1 SYT13 SYT4 SYT7 SYTL2 TAC1 TAFA1 TAFA2 TAFA5 TAL1 TARBP1 TBC1D24 TBC1D3 TBC1D32 TCEAL2 TENM1 TENM4 TERF2IP TESMIN TFAP2B THEM4 THSD7B TIGD3 TLN2 TMC7 TMEFF2 TMEM121B TMEM127 TMEM129 TMEM132B TMEM178A TMEM18 TMEM185B TMEM192 TMEM196 TMEM35A TMEM74B TMOD2 TNFRSF6B TNK2 TNRC6C TOX2 TRHDE TRIM36 TRIM46 TRIM58 TRIM67 TSHZ2 TSPAN7 TSPAN9 TSPYL4 TTLL7 TTN TUBB2B TUBB3 TULP4 UBASH3B UBE2J2 UBE2K UBE2QL1 UBN2 UCHL1 UNC13A UNC79 URB1 VASH2 VAT1L VAV3 VGF VHL VOPP1 VSTM2A WDFY4 XKR4 XKR6 XPR1 YPEL2 YPEL3 YPEL4 ZBTB38 ZBTB46 ZFHX2 ZFHX3 ZFHX4 ZNF248 ZNF264 ZNF283 ZNF292 ZNF33B ZNF362 ZNF462 ZNF525 ZNF568 ZNF573 ZNF716 ZNF793

Column: NIHMS1734801-supplement-1734801_Supp_table.xlsx-5C-NBM
Caption: at WiCell confirmed normal karyotype of all donor lines. Donor meta-data are included in **Supplementary Table 1A**
Genes (282): ACVR2B ADA2 ADAMTS5 ADGRG1 AFAP1 AJAP1 AMER2 ANK2 AP3B2 APOL4 ARK2C ASIC3 ASXL3 ATCAY ATL1 ATOSA ATP1A3 AUTS2 BCL11A BHLHE22 BRSK2 BSN BZW2 C1orf35 CADM1 CADPS CALB2 CASD1 CBFA2T2 CCBE1 CCSAP CD2 CD24 CDC42EP3 CELF3 CELSR3 CEP15 CHML CLVS1 CLVS2 CNR1 CNTN2 CRACD CRB1 CRMP1 CSMD3 CSRNP3 CTNNA2 CXADR CYRIA DCC DCLK1 DCX DIS3L2 DLL3 DMRTA2 DNAJB5 DPYSL3 DPYSL4 DPYSL5 DSCAML1 DUSP26 EBF1 EBF2 EBF3 EDIL3 EFS ELAVL2 ELAVL3 ELAVL4 EN2 EPB41 FGF9 FMN2 FNDC5 FOXA1 FOXA2 FOXP2 GABARAPL1 GAP43 GAS2 GDAP1L1 GDPD1 GDPD3 GFRA1 GNG2 GNG3 GPC2 GPM6A GREM2 GRIK2 GRIN3A GRM8 GSE1 H2AC25 HEPACAM2 HS3ST1 IGFBPL1 INA INSM1 JPT1 KCNH8 KCNQ3 KIF21B KIF5C KLC1 KLHL35 LCOR LMOD3 LPAR2 LRRC55 LRRTM2 LRRTM4 LZTS1 MAB21L1 MACO1 MAML3 MAP1B MAP2 MAP3K9 MAP6 MAPK6 MAPK8 MCF2L MDGA1 MEGF6 MIB1 MICAL1 MLLT11 MTCL3 MTUS2 MYT1 NAPB NAV1 NCAM1 NCAN NEDD4L NEUROD1 NEUROD4 NEUROD6 NEUROG2 NFASC NFIX NHLH1 NHLH2 NKAIN1 NNAT NOVA1 NRN1 NRSN1 NSG1 NXPH4 OTP PAK3 PAPPA PBX3 PCBP4 PCDH8 PCDHGC3 PCSK2 PDE4DIP PDP1 PEX5L PGBD5 PHACTR3 PHF21B PHLDA1 PHTF1 PIP4P2 PITX2 PKP2 PLEKHA6 PLXNA3 POLB POU2F2 POU3F1 POU3F2 POU6F1 PPP1R17 PRDM8 PRKAR2B PRKX PTPRG PTPRO RAB11FIP4 RAB3C RALGDS RAP1GAP2 RBFOX2 RBFOX3 RCOR2 RELN RGMB RGS4 RHOU RND3 ROBO1 ROBO3 RPS19 RUFY3 RUNDC3A SAMD5 SBK1 SCG3 SCG5 SCHIP1 SCN3A SCN8A SCRT2 SEC31B SEMA6C SEZ6 SHF SHOX2 SKIDA1 SLC17A6 SLC22A15 SLC38A1 SLC46A3 SLC4A8 SLITRK1 SMIM18 SMPD3 SNAP25 SOBP SOX11 SOX4 SOX5 SRL SRRM4 SSBP3 SSTR2 ST18 ST6GAL1 ST6GAL2 ST8SIA2 ST8SIA3 STMN1 STMN2 STMN4 STXBP5 SV2B SVIP SYT7 TAGLN3 TAMALIN TERF2IP TES THSD7A TLCD3B TMEM121B TMEM163 TMEM169 TMEM86B TMSB15A TMTC4 TOX3 TRIM36 TRPM8 TSPAN11 TSPAN13 TUBA1A TUBB2B TUBB3 TUBB4A UBE2QL1 VASH2 VAV3 VWA5A VWDE XKR4 ZBTB46 ZFHX4 ZFTA ZHX1 ZMAT4 ZNF195 ZNF33A ZNF737 ZNF738 ZNF878 ZSCAN9

Column: NIHMS1734801-supplement-1734801_Supp_table.xlsx-5C-NBML1
Caption: at WiCell confirmed normal karyotype of all donor lines. Donor meta-data are included in **Supplementary Table 1A**
Genes (317): ACTL6B ACVR1B ACVR2B ADA2 AKR1C1 AKR1C2 AMER2 ANK2 ANK3 AP1S2 ARFGEF3 ARK2C ARPP21 ASIC4 ASNS ASPA ASXL3 ATCAY ATL1 ATP11C ATP1A3 BASP1 BCL11A BIN1 BRSK2 BZW2 C1QL1 C1QL4 C1orf35 C2CD4C CACNB3 CACNB4 CACNG7 CADPS CBLN2 CCBE1 CCDC122 CCDC184 CD2 CD24 CDK5R1 CELF3 CELF5 CELF6 CELSR3 CLCN4 CMIP CNR1 CNTN2 CRMP1 CSMD3 CSRNP3 CTNNA2 CXADR CXXC4 CYRIA DCC DCX DOCK3 DOCK4 DOK6 DPYSL3 DRD2 DSCAM DTD1 DUSP26 EBF1 EBF3 EDIL3 ELAVL2 ELAVL3 ELAVL4 ENTREP2 EPB41 EPHA8 ETFB FGF12 FGF14 FGF9 FHOD3 FMN2 FNIP2 FOXA1 FOXA2 FOXD2 FOXP2 GABRB3 GABRG2 GAP43 GDAP1L1 GLRA2 GNAL GNG2 GNG3 GP1BB GPC2 GPM6A GPR12 GPRIN3 GRIA2 GRIN3A GRM4 GSDME GSE1 HS6ST3 IGSF9 INA INSM1 ISLR2 ITGA6 JPH4 JUP KCNA3 KCNH8 KCNQ3 KCTD4 KIF21A KIF21B KIF26A KIF3C KIF5C KLC1 KLHL32 KLHL35 LCOR LHX1 LINGO1 LPAR2 LPCAT4 LRRC49 LRRC55 LRRTM4 MACROH2A2 MAML3 MAP1B MAP2 MAP6 MAP7D2 MAPK6 MAPK8 MAPK8IP2 MAPRE3 MAST1 MCF2 MCF2L MICAL1 MLLT11 MPP3 MSANTD3 MSI1 MYO5A MYT1 NALF1 NAP1L3 NAPB NAV1 NCAM1 NDRG4 NDST3 NEGR1 NELL2 NFASC NHLH2 NKAIN2 NKX6-2 NMNAT2 NNAT NREP NRN1 NSG1 NUAK1 NXPH4 NYAP1 OCIAD2 OLFM1 OLFM3 ONECUT1 ONECUT2 PAFAH1B3 PAK3 PAK5 PALB2 PCBP4 PCDH11X PCDH9 PCSK1 PCSK1N PDE1A PDZD7 PER1 PEX5L PGM2L1 PHACTR3 PHF21B PHLDA1 PHYHIPL PITX2 PKP2 PLCL1 PLCXD3 PLEKHA6 PLPPR1 PLPPR3 POU2F2 POU3F1 POU3F2 PRKACB PRKAR2B PRRT2 PSD2 PTPN3 PTPN5 RAB3A RAB3C RAB9B RAP1GAP2 RAPGEF5 RASGEF1B RBFOX2 RHOU RIPOR2 RNF112 RNF175 ROBO1 ROBO2 RPL23A RPS19 RPS6KA2 RTN1 RUFY3 RUNDC3A RUSC1 SAMD5 SBK1 SCAMP5 SCG3 SCG5 SCN3A SCN8A SCUBE1 SEMA3A SEMA3E SEZ6L SEZ6L2 SH3PXD2A SHISA2 SHISA6 SHROOM2 SIM1 SLC17A6 SLC22A15 SLC37A1 SLC38A1 SLC4A8 SMIM18 SMPD3 SNAP25 SNAP91 SOX11 SOX4 SPINT2 SRGAP1 SRRM4 SRSF12 ST6GAL1 ST8SIA3 STMN1 STMN2 SV2A SVOP SYBU SYCP2 SYN3 SYT4 SYT6 SYT7 TAC1 TAFA2 TAGLN3 TBC1D3 TENM1 THSD7A TLCD3B TMEM132B TMEM169 TMEM178A TMEM196 TMEM35A TMSB15A TOX3 TRIM36 TRIM67 TRMT13 TTC9B TUBA1A TUBB2B TUBB3 TULP4 UBE2QL1 UCHL1 UNC13A USP44 VASH2 VWDE WNT7A XKR4 XPR1 YPEL4 YWHAG ZBTB38 ZBTB6 ZC3H8 ZMAT4 ZNF521 ZNF697 ZNF737 ZNF878

Column: NIHMS1734801-supplement-1734801_Supp_table.xlsx-5C-NBML5
Caption: at WiCell confirmed normal karyotype of all donor lines. Donor meta-data are included in **Supplementary Table 1A**
Genes (450): AASDHPPT ABLIM3 ACTL6B ACVR1B ACVR2A ADARB2 ADAT2 ADD2 ADGRB3 AFF2 AJAP1 AKAP1 AKR1C1 AMER2 AMER3 AMPH ANK2 ANK3 ANKIB1 ANKRD13B ANKRD44 ANKS1B APBA2 APC APC2 APLP1 APOL6 ARFGEF3 ARPP21 ASIC1 ASIC4 ASXL3 ATCAY ATOSA ATP1A3 ATP8A1 AUTS2 B3GALT2 BASP1 BCL11A BCL11B BEND4 BHLHE22 BICD1 BSN BZW2 C1orf35 C22orf42 CACNA1G CACNB3 CACNG2 CADPS CASKIN1 CASZ1 CBLN4 CCDC112 CCDC85A CCDC85B CD2 CD24 CDH13 CDH4 CDK5R1 CELF3 CELF4 CELF5 CELSR3 CEP126 CHGA CHST1 CLCN4 CLUL1 CMIP CNGB1 CNR1 CNTNAP2 COMTD1 CORO2A CPEB2 CPEB3 CPEB4 CRACD CRMP1 CSRNP3 CTSC CXADR DACT1 DACT3 DCC DCX DGKE DICER1 DLG3 DMTN DNAJC16 DNAJC6 DNER DNM3 DOK6 DOT1L DPYSL3 DSCAM DUSP26 DUSP4 EFCAB7 ELAVL2 ELAVL3 ELAVL4 EMX2 ENC1 ENO2 EPB41 EPHA3 ERC2 ESRRG EYA1 F11R FABP3 FAM117B FAM81A FBXL12 FGF14 FGF9 FICD FMN2 FNDC9 FOXA2 FRMD5 FRY FSCN1 FSD2 FTO FUT9 GABRA1 GABRB2 GABRG2 GAD1 GAD2 GATA2 GATA3 GNAO1 GNG2 GNG3 GNPTAB GOLGA8B GPC2 GPM6A GPR12 GPR137C GPR26 GRIA1 GRIA2 GRIA4 GRIP1 GRIP2 GRM7 GSE1 HBA1 HBB HCN3 HDAC1 HERC1 HIVEP3 HOOK1 HS3ST4 HS6ST3 IGBP1 IGFBPL1 INA INSM1 IRF2BPL IRGQ IRX2 JAKMIP2 JPH4 KALRN KCNC1 KCNC2 KCNH8 KCNMA1 KCNMB2 KDM5B KIF21A KIF21B KIF5C KIRREL3 KLC1 KLF7 KLHL14 KLHL35 KSR2 L1CAM LARP1B LHFPL4 LHX1 LINGO1 LMO1 LMOD3 LMTK1 LMTK3 LONRF2 LPIN1 LRATD1 LRCH2 LRRTM2 MACO1 MACROH2A2 MAP1B MAP2 MAP3K9 MAP6 MAP7D2 MAPK8 MAPRE3 MARK1 MAST1 MCF2 MDGA1 MDGA2 MED12L MFSD6 MICU3 MLLT11 MMP24 MTUS2 MUC19 MVB12B MYT1 MYT1L NALCN NALF1 NAP1L3 NAV1 NBEA NCAM1 NCAN NCDN NCS1 NDRG4 NEDD4L NELL1 NFASC NKAIN2 NKX2-2 NLN NMNAT2 NNAT NOL4 NOVA1 NOVA2 NPTXR NREP NRXN1 NRXN2 NRXN3 NSG1 NSG2 NTNG1 NUAK1 NXPH2 ONECUT1 OPCML OPN5 OPTN OSBPL6 PAK3 PAK5 PAPPA PAPPA2 PAQR5 PAX5 PBX3 PCDH11X PCDH7 PCDH9 PCGF3 PDE11A PDP1 PDS5B PDZD7 PEG3 PGM2L1 PHACTR3 PHF21B PHYHIPL PIANP PITPNC1 PLEKHA6 PLPP2 PLPPR1 PLPPR2 PLXNA2 PLXNA3 PLXNA4 PLXNC1 PNMA2 PNOC POU2F1 POU2F2 PPFIA2 PPP1R17 PPP2R3A PRKACB PRKAR2B PRKCB PROX1 PRSS12 PSD2 PTPN5 PTPRN2 PTPRO PTPRT RAB11FIP4 RALGPS1 RAP1GAP2 RAPGEF5 RBFOX1 RBFOX2 RCOR2 REEP2 RGS7BP RIMS1 RIMS2 RIMS4 RIPOR2 RNF112 ROBO1 ROBO2 RPH3A RTN1 RUNX1T1 RYR2 SAMD11 SAMD14 SBK1 SCAI SCD5 SCN2A SCN3A SCN3B SCN8A SCRT2 SEC31B SEPTIN3 SERTAD4 SEZ6L2 SH3BP5 SHANK2 SHISA2 SHISAL1 SIX3 SLC12A5 SLC16A9 SLC32A1 SLC37A1 SLC38A1 SLC8A2 SLC9A6 SLCO3A1 SLITRK1 SLITRK4 SMAD9 SMPD3 SNAP25 SOX1 SOX11 SOX14 SOX4 SPEF1 SPEG SPOCK3 SRCIN1 SRRM3 SRRM4 SSBP3 ST18 ST8SIA3 STK32B STMN2 STMN4 STRIP1 STXBP1 SULT4A1 SV2A SYBU SYNPR SYT13 SYTL2 TAC1 TAFA2 TAGLN3 TAL1 TAOK3 TCAF1 TCERG1 TCERG1L TENM1 TENM2 TERF2IP THSD7A TLCD3B TMCC1 TMEM121B TMEM132B TMEM169 TMEM192 TMEM35A TMOD2 TNFRSF6B TOX2 TOX3 TP53I11 TRIM13 TRIM36 TRIM67 TSHZ2 TSPOAP1 TSPYL4 TUBB2B TUBB3 UBE2QL1 UBN2 UCP3 UNC13A USH2A USP27X USP49 VASH2 VSNL1 VSTM2A VSTM2B WNT11 XKR4 XKR6 XPR1 YWHAG ZBTB43 ZC3H12C ZFHX2 ZFHX3 ZFHX4 ZFPM2 ZHX1 ZNF195 ZNF283 ZNF385D ZNF441 ZNF697 ZNF776 ZNF793

Column: NIHMS1734801-supplement-1734801_Supp_table.xlsx-5C-NPROG
Caption: at WiCell confirmed normal karyotype of all donor lines. Donor meta-data are included in **Supplementary Table 1A**
Genes (215): ABCA1 ACTL6A ADAMTS5 AGO1 ANKRD13B ANOS1 ARHGAP11A ARHGAP28 ARK2C ARL4A ASB2 ASCL1 ASPA ASPM ATP8A1 BDH2 BHLHE22 BIRC5 BOC BRSK2 BUB1B CADPS CBFA2T2 CCDC152 CCDC88B CCN1 CCNA2 CCNB2 CCND1 CCND2 CD24 CDC25B CDCA3 CDCA8 CDK1 CDKN1C CELF3 CELSR3 CEMIP2 CENPF CHST1 CKAP2L CLVS1 COBL CRB1 DCC DCX DDC DEPDC1 DEPDC1B DIS3L2 DLGAP5 DLL1 DLL3 DMRTA2 DNAH2 DOK5 DPH5 EBF2 EFS ELAVL2 ELAVL4 ENO3 ENTREP2 EPB41 EPHA4 EPHB2 FBXW7 FMN2 FNDC5 FOXA2 FOXN3 FREM2 FRMD5 GNG5 GPC2 GPRIN3 GPSM2 GSE1 GTSE1 GULP1 H2BC9 H3C2 H3C7 HEPACAM2 HES6 HIC2 HJURP HMGA1 HMGB2 HNRNPA1L2 HUNK IGDCC3 IGF2BP1 IGFBPL1 IGSF9 INSM1 KCNQ2 KIAA1755 KIF11 KIF14 KIF15 KIF23 KIF2C KIF4A KLHDC8A KNL1 LAMA5 LMOD3 MAD2L1 MAGOHB MAP6 MAT2B MEGF6 MFNG MKI67 MLLT11 MSI1 MT1X MUSTN1 MYT1 NCAPH NDNF NEK2 NES NEUROD1 NEUROD4 NEUROG1 NEUROG2 NHLH1 NKX2-3 NPTX2 NRN1 NUF2 NUSAP1 OTX2 PAK1 PARPBP PBK PCBP4 PCDH8 PCSK2 PDE11A PDE1A PDPN PHF21B PHLDA1 PIF1 PIMREG PLK1 PMAIP1 POU3F1 POU3F2 PPP1R17 PRC1 PRDX1 PRMT8 PROSER1 PSRC1 PTX3 RACGAP1 RAP1GAP2 RCOR2 RFTN2 RGS4 RHOH RHOU RPL18 RPL23A RPL36A-HNRNPH2 RPS14 RPS19 RTKN2 RUMY1 SACK1D SEMA3A SGO1 SGO2 SLC6A8 SOX11 SOX2 SP5 SRL SRRM4 ST18 STK17B STMN1 TACC3 TAGLN3 TCF12 TEAD2 TFDP2 THSD7A TMEM132B TMEM169 TMPRSS5 TMSB15A TNFRSF19 TOP2A TP53I11 TPX2 TRIM59 TSPAN11 TSPAN18 TUBB3 UBE2C VXN WNT5A WNT7A ZBTB18 ZC3H12C ZMAT4 ZNF28 ZNF573 ZNHIT2

Column: NIHMS1734801-supplement-1734801_Supp_table.xlsx-5C-OMTN
Caption: at WiCell confirmed normal karyotype of all donor lines. Donor meta-data are included in **Supplementary Table 1A**
Genes (376): ABCA3 ABCC8 ABLIM1 ACOT7 ACSL4 ACTL6B ACVR1B ADAM22 ADCY1 ADCY2 ADGRB3 AHNAK2 AKR1C1 AKR1C2 ALCAM ANK2 ANK3 APC2 APLP1 ARFGEF3 ARG2 ARK2C ASNS ATCAY ATL1 ATP11C ATP1A3 ATP2B1 ATP2B2 ATP6V1A B4GALNT1 BACH2 BASP1 BEX1 BEX2 BEX5 BRINP2 BSN BZW2 C11orf87 C17orf75 C1QL2 C1orf35 CACNA1C CACNB3 CACNG2 CADM1 CADM3 CAP2 CASZ1 CCDC112 CCDC184 CD2 CD24 CELF3 CELF6 CELSR3 CEND1 CHGA CHRM2 CHRNA3 CHRNB4 CLCN4 CLUL1 CLVS1 CNST CNTN2 CNTN4 CNTNAP2 CNTNAP4 CORO2A CPEB3 CPNE8 CRMP1 CSMD3 CTNNA2 CTXN2 CTXN3 CXADR CYP4X1 DACH1 DBH DCX DGCR6 DMTN DNAJC6 DNM1 DNM3 DOCK4 DOK4 DOK5 DOK6 DPYSL3 DTD1 DUSP26 ECEL1 EDIL3 EEF1A2 ELAVL2 ELAVL3 ELAVL4 ELOVL4 ENO2 EPB41L1 EPHA3 ESRRB ESRRG ETFB EYA1 FABP6 FADS3 FAIM2 FAM131B FAXC FGF1 FGF13 FGF9 FNBP1L FNDC5 FNDC9 FRY FSD1 FSTL5 GABRA5 GABRG2 GAP43 GARNL3 GDAP1 GDAP1L1 GLRA2 GLRX GNAL GNG2 GNG3 GPC2 GPR155 GPR176 GPR85 GPRIN1 GREM2 GRIA4 GRIK1 GRM1 GSG1L HCN3 HMGCLL1 HSPA12A HTR3A INA INSYN2A IRX3 ISL1 ISL2 JPH3 JPH4 JUP KCNH8 KCNMA1 KHDRBS3 KIF21A KIF26A KIF3A KIF5C KIFAP3 KIFC2 KLC1 L1CAM LCOR LHX4 LINGO1 LMTK1 LRFN5 LRRN3 LRRTM2 LYST LZTS1 LZTS3 MAB21L2 MAP1B MAP1LC3A MAP2 MAP3K9 MAP4 MAP6 MAP7D2 MAPK6 MAPRE3 MAST1 MCF2 MCF2L MDGA2 MGAT5 MLLT11 MMP24 MPP2 MPP3 MT1F MYO5A MYT1 N4BP3 NALF1 NAPB NEFL NEFM NEIL1 NELL1 NELL2 NETO1 NFASC NICOL1 NIPA1 NLN NMNAT2 NRP2 NSG1 NTRK1 NYAP1 OCIAD2 OGDHL OLFM1 OSBPL6 P2RX3 PAFAH1B3 PCBP4 PCDH7 PCDH9 PCDHA7 PDE1B PDP1 PEX5L PFKM PHACTR3 PHF21B PHOX2A PHOX2B PIANP PID1 PIP4P2 PLCB1 PLCL1 PLCXD3 PLPPR2 PLPPR4 PLXNA3 PLXNA4 PMFBP1 POU6F2 PPFIA2 PPP2R2B PPP2R2C PRKACB PRKAR2B PRMT8 PRPH PRRT2 PSD2 RAB11FIP4 RAB15 RAB3A RAB6B RAB9B RAPGEF5 RAPH1 RASA4 RBFOX1 RBFOX2 RBMS3 RCOR2 REEP1 RELN RHOU RIMBP2 RIPPLY2 RNF157 RTN1 RUFY2 RUNDC3A RUNDC3B RUSC1 RXRG SCG5 SCN3A SCN8A SCN9A SCRT2 SEMA3A SEMA3C SEMA3D SEMA3E SEMA4D SEMA6D SEPTIN3 SEPTIN6 SEZ6L2 SH3PXD2A SHROOM2 SHTN1 SIM2 SLC18A3 SLC1A4 SLC38A1 SLC4A8 SLC5A7 SLC6A15 SLIT3 SLITRK1 SLITRK4 SMAP2 SMPD3 SNAP25 SNCA SNCB SNCG SNX1 SP5 SPINT2 SPOCK3 SRL SRRM3 SRRM4 SST ST18 ST8SIA3 STAC STMN1 STMN2 STMN3 STMN4 STXBP1 STXBP5 SULT4A1 SV2C SVOP SYN3 SYP SYT2 SYT4 SYT7 TAGLN3 TCEAL5 TENM2 TENM3 THSD7B TIGD3 TLCD3B TLE4 TLN2 TMEM121B TMEM169 TMEM255A TMEM59L TMOD2 TMX4 TRHDE TRIM36 TRIM8 TRPV2 TSPAN7 TSTD1 TTC9B TUBA1A TUBB2A TUBB2B TUBB3 UBE2QL1 UCHL1 UNC79 VAT1L VGF VSTM2A VSTM2L XKR4 ZC2HC1A ZFHX3 ZMAT4 ZNF33B

Column: NIHMS1734801-supplement-1734801_Supp_table.xlsx-5C-OPC
Caption: at WiCell confirmed normal karyotype of all donor lines. Donor meta-data are included in **Supplementary Table 1A**
Genes (356): ACSS1 ADAM22 ADAMTS3 ADAMTS6 ADCYAP1R1 ADGRB1 ADGRG1 AFAP1L2 AFF1 AGA AIF1L AK4 AKAP7 ANGPTL2 ANKRD44 ANKS1B APOD APOL6 ARC ARHGAP11A ARHGAP23 ARHGAP42 ARL8A ASCL1 ASTN1 ATCAY ATP13A2 ATP13A4 ATP1B1 ATP1B2 ATP2B4 B4GALNT1 B4GALT6 BAALC BAMBI BARD1 BCAN BCHE BCLAF3 BIRC3 BIRC5 BIVM-ERCC5 BLOC1S1 BOC BRINP1 BRINP2 BRINP3 BUB1B C1QL1 C1orf21 C21orf58 C2orf72 CA1 CACFD1 CACNA1G CACNG2 CACNG7 CADM2 CADM4 CALCRL CASK CCDC175 CCDC39 CCND2 CDCA7L CDK7 CEND1 CGREF1 CHN1 CHST11 CHTF8 CMYA5 CNMD CNTN1 COL2A1 COL9A1 COL9A3 CPEB1 CPNE2 CREB5 CRTAC1 CRYL1 CSGALNACT1 CSMD3 CSPG5 CTHRC1 CTNND2 DBI DCLK2 DHX32 DNAAF3 DNAH7 DND1 DNER DNM3 DOCK1 DPP6 DSEL EDNRB EFCAB14 EGFR EGR1 EID2B ELF1 ELFN2 EPN2 ERBB3 ERF ETV1 ETV5 EVI2A EYA2 FABP5 FABP7 FAM181B FAM89A FGFBP3 FICD FXYD6 FYN GAB1 GABBR2 GAL3ST1 GAREM2 GATM GFOD1 GNAL GNG4 GNG7 GPM6A GPM6B GPR17 GRAMD1C GRB14 GRIA3 GRIA4 GRID1 GRID2 GRM5 GTSE1 HAGH HBA1 HBA2 HBB HBG1 HBG2 HEPACAM HEPN1 HES5 HSH2D IDH1 IFI27L2 IGF1 IGFBP2 IGSF9B INHBB INTS1 ITGAV ITGB5 ITGB8 ITM2C ITPKB ITPR2 JPH3 KANK1 KCND2 KCNE5 KCNIP1 KCNJ1 KCNQ2 KIF13A KIF14 KLRC2 KRT14 KRT17 LGR5 LHFPL2 LHFPL3 LIMA1 LINGO1 LMOD3 LPAR4 LRP1 LRRC4C LRRK2 LRRTM3 LRRTM4 LUZP2 MAML2 MAP3K1 MCTP1 MDGA2 METRN MMP16 MMP2 MT2A MT3 MYT1 NALF1 NCAM2 NCAPH NDRG2 NEIL1 NEK6 NELL1 NETO1 NFIX NHERF1 NKAIN4 NKX2-2 NLGN1 NLGN2 NLGN3 NLGN4Y NPAS3 NRXN1 NTM NTRK3 NXPH1 OLIG1 OLIG2 OMG OPCML OPHN1 OSBPL6 PBK PCDH11X PCDH15 PCDH17 PCDHA7 PCDHGB4 PCDHGC3 PDE1C PDGFRA PEA15 PHACTR3 PHGDH PHLDA1 PHYHIPL PID1 PIF1 PLAT PLEKHH2 PLLP PLPP4 PLPPR1 PLPPR2 PMP2 PMP22 PPP2R2B PRDM8 PREX1 PRKCA PSD PTN PTPRE PTPRT PTPRZ1 PXDC1 QKI RAB31 RAB9A RARG RFTN2 RIMS1 RIT2 RNF144A ROBO3 RTKN2 RUNDC3A SALL3 SAPCD2 SCAMP2 SCARB1 SCD5 SCG3 SCN1A SCN3A SCRG1 SCUBE2 SDC3 SEL1L3 SERINC5 SERPINE2 SEZ6 SEZ6L SGO1 SGO2 SH3D19 SHC3 SIRT2 SKA3 SLC15A2 SLC16A14 SLC1A2 SLC22A17 SLC25A16 SLC35F1 SLC44A1 SLC6A1 SLC7A11 SLC9A7 SLC9A9 SLITRK1 SLITRK2 SLITRK4 SMOC1 SNTG1 SORCS3 SOX1 SOX2 SOX5 SOX6 SOX8 SOX9 SPATA6 SPRED1 SPRY4 SRI STK32B TAF1B TAFA2 TAFA5 TAMALIN TAOK3 TF THUMPD2 THY1 TIMP4 TMEM35B TMOD1 TMOD2 TMT1A TNK2 TNS1 TOP3A TPPP TRAF4 TRIM67 TRIM68 TSPAN12 TSPAN7 TTK TTYH1 TYMS UBL3 UHRF1 VXN WFDC1 WNT7B WSCD1 XYLT1 ZCCHC24 ZFP36L1 ZGRF1 ZMAT3
